Paper: PMC2936536
Gene lists read by software from the paper's tables and supplementary files (Rummagene). Names were converted to human gene symbols, whatever the organism studied; row order is not kept.

Column: pgen.1001116.s007.doc-0-Gene; pgen.1001116.s006.doc-0-Gene
Caption: SNP windows for the HIF pathway are shown in Table 2. Tables S3 and **S4**  The total and significant number of LSBL SNPs, lnRH and Tajima's D SNP windows for HIF, RAS, and globin candidate genes in Tibetans.(0.20 MB DOC)  Click here for additional data file
Genes (109): ACE, ADRA1B, AGT, AGTR1, AGTR2, AGTRAP, ANKRD49, ARNT, ARNT2, ATP1A1, ATP1A2, ATP1A4, ATP1B1, ATP6AP2, BECN1, CASR, CDH1, COPS5, CUL2, CXCR4, CYGB, EDN1, EDNRA, EDNRB, EGLN1, EGLN2, EGLN3, EIF4E, ELF2, EPAS1, EPO, FLT1, GATA1, HBA1, HBA2, HBB, HBD, HBE1, HBG1, HBG2, HBQ1, HBZ, HIF1A, HIF3A, IGF2, IGFBP1, IGFBP2, IGFBP3, IL1A, IL1B, IL6, JUNB, KDR, KLF2, KLF8, LEP, MAFK, MB, MDM2, MMP2, MPG, MTOR, NAA10, NFE2, NGB, NOS1, NOS2, NOS3, NOTCH1, NPRL3, NR2C1, NR2C2, NRP1, NRP2, PDGFA, PDGFB, PGF, PIK3CA, PIK3CB, PIK3CG, POLR2A, POU5F1, PRKAA1, PRKAA2, RBX1, REN, RENBP, RNF139, SATB1, SNAI2, SNAI3, SOD3, SP1, SPRY1, SPRY2, SPRY4, TERT, TF, TFCP2, TGFA, TGFB1, TH, TNF, TSC2, VEGFA, VEGFB, VEGFC, VHL, ZHX2

Column: pgen.1001116.s005.doc-0-Gene
Caption: 4 megabase window and include genes involved in immunity and cellular housekeeping among others (**Table S2**)  Genes encoded by the four consecutive one megabase windows on chromosome 12 spanning 109,000,000 bp to 113,000,000 bp that were significant for the hypergeometric distribution.(0.07 MB DOC)  Click here for additional data file
Genes (46): ACAD10, ALDH2, ANAPC7, ARPC3, ATP2A2, ATXN2, BRAP, CCDC63, CFAP73, CUX2, DDX54, DRC10, DTX1, ERP29, FAM216A, GPN3, HECTD4, HVCN1, IFT81, LHX5, MAPKAPK5, MYL2, NAA25, OAS1, OAS2, OAS3, PHETA1, PLBD2, PPP1CC, PPTC7, PTPN11, RAD9B, RASAL1, RBM19, RITA1, RPH3A, RPL6, SDS, SDSL, SH2B3, SLC8B1, TCTN1, TMEM116, TPCN1, TRAFD1, VPS29

Column: pgen.1001116.s009.doc-0-Genes_In_Region
Caption: section for details overlapped with a HIF, RAS, or globin gene (Tables S5 and **S6**)  Significant Andean CNP REHHs. Tibetans did not display any significant CNP REHHs.(0.13 MB DOC)  Click here for additional data file
Genes (17): ABCA13, CPA6, FGF1, FUT2, GUCY1A1, KHDRBS3, MAPK10, MOXD1, NCKAP5, NLGN1, PARD3B, RLN1, SDK1, SGCZ, SLC1A1, SMOC2, ULK4
